Gene lists read by software from the paper's tables and supplementary files (Rummagene). Names were converted to human gene symbols, whatever the organism studied; row order is not kept.

Genes (9): BPNT2, COL1A1, COL1A2, CUL7, DYNC2H1, FBN2, FGFR3, GORAB, WNT1
Column: 13023_2023_Article_2955.nxml--Bone_gene_encoded
Caption: Out of **2**  Variants of the fetuses identified in the studyFGFR3WNT1FBN1OBSL1COL1A1IMPAD1FBN2DYNC2H1NEK1COL1A2GORABNCUL7DYNC2H1

Paper: PMC10599061
